Paper: PMC12765951
Source: Rummagene, which extracts columns of genes from supplementary tables. Genes are given as human symbols even where the study used another organism, and not in the table's order.

Column: main.nxml-Table_2-Gene_name
Genes (20): B2M, CDH5, CFHR2, CFHR5, DNAJC2, EFEMP1, FETUB, FN1, IGLL1, LYVE1, MASP1, PCYOX1, PIEZO1, PIGR, PRG4, PROC, SHBG, THBS1, VASN, VWF
